Paper: PMC11877696
Source: Rummagene, which extracts columns of genes from supplementary tables. Genes are given as human symbols even where the study used another organism, and not in the table's order.

Column: 40364_2025_752_MOESM6_ESM.docx-0-Gene_Name
Genes (25): LGI2, PCSK1N, COL1A1, COMP, COL11A1, SCG2, FOLR1, ADAM12, SCUBE3, PTK7, CST2, TNFSF15, CTHRC1, CPXM1, COL22A1, MMP11, COL9A2, BMP8A, LTBP2, PCYOX1L, NPTX1, MFAP2, PKDCC, COL4A2, GDF10
